Paper: PMC12329312
Source: Rummagene, which extracts columns of genes from supplementary tables. Genes are given as human symbols even where the study used another organism, and not in the table's order.

Column: mmc1.xlsx-Sheet1-ENSEMBL
Genes (366): ANTXR2, SPCS2, BCL9, CHD9, TCN2, RAD51B, SMARCB1, CLDN1, PITX1, KIF5B, CCNY, PKD1L1, DNMT3A, TBC1D1, AZIN1, ROCK2, BTD, MTRF1L, B4GALT6, NOL4L, CA6, WDFY2, KLF17, PKN2, YWHAZ, ANKRD55, FMN1, NBAS, FAF1, TAS2R10, RAB11FIP1, PSD3, PDGFC, CLEC2L, NR5A2, EEF1AKMT1, HFE, TRIM25, HIVEP2, HIGD1A, CAPZA2, DMRTA2, UBR3, LDHC, SEC24A, SIL1, GPSM2, SP100, KCNQ5, USP47, AARSD1, NPFFR1, CHD1, EDRF1, CRISP1, PLBD2, HOXB3, G2E3, UBP1, IFT27, YES1, PDE4D, C2orf76, TCF7L2, ARHGAP24, STPG1, USP50, CEP162, PSMD7, ST8SIA4, PDE3A, KYNU, NCKAP5L, SASH1, AGTR1, CHSY1, PRPF8, CCDC80, STK38L, RIC8B, GADD45A, PUS1, PDGFD, MAFF, ESPNL, PRMT8, PPME1, FBXW12, NLN, ILKAP, SPSB1, NRXN3, C1GALT1, ARL6, LRMDA, MYOM2, CRTC3, LYZL2, TMEM131, TOR1A, ATP11B, STX19, WIF1, PDZRN4, POMGNT2, SNRNP40, PLPP3, ZMAT3, FAM107B, ZNF544, ZFP36L1, KCNQ1, FANCC, FGF22, PFKP, PARD3, ENTHD1, JARID2, ASAP3, HTR2A, PTPN12, IGDCC4, ANGPT2, TNS1, EGR3, OTULINL, MAD1L1, BFSP2, FASLG, CALML3, PLEKHM3, CDKN3, ISL2, IL16, SVIL, MAF, ADD1, PTGDR, MYH7, AGTPBP1, PIK3C2A, CTBP2, CELF2, FXYD2, MACC1, MANBA, POU2F1, COLEC12, RNF149, SYPL1, PCGF3, CNGB1, ITGB5, STARD13, CREBBP, NRROS, FIBCD1, UVRAG, DARS1, TNIP1, MGAT5, RBM19, PTCHD3, TNFRSF1B, ZBTB18, AGRN, WDFY3, PAPSS1, PLCB1, EDN2, PLEKHA5, RBBP6, SUGCT, FICD, MRPL13, ATG5, SMPD1, METTL24, GPR6, SH3BP5L, PROK2, NCOA2, RUNX2, RALGAPA1, CREB3, ERBIN, RAPGEF2, DYNC2I1, VAPA, WNK2, KIDINS220, BRAF, NLGN1, AICDA, INPP5B, LATS2, NAALADL2, NIPAL2, DNAJC5, ACSS2, TNIP3, TIMP3, KLHDC4, IPO8, CDIP1, CYYR1, RNF217, SLC9A9, HMOX2, SERTAD2, CWC27, ZFHX3, LIPK, GRHPR, TPP1, RHOU, ZNF33B, AKAP13, DHRS9, SP3, ZDHHC21, PRPF39, HTR1F, MYL6, TRIM63, FBXW8, RBM5, ZNF33A, ARID1B, CLIP2, ISG15, TSPAN15, ARMC8, ERGIC2, ACVR2A, WASL, LRRC17, CDCP2, ZNF778, KLHL11, ELMO1, PAG1, TRIM44, XXYLT1, F13A1, ANKRD17, ARHGEF16, NHEJ1, SPATA16, NRP2, SPNS3, RBBP8, USP6NL, CSNK1A1, RPL29, SSPN, ARAP2, PTPRG, AMZ2, ESYT2, NR1D1, ARHGEF12, SHCBP1, TUBGCP3, WNK1, ADSS2, AGTRAP, PPP2R5C, LTBR, NDRG1, PRKG1, RASA2, KCNJ6, NSMF, GPR151, GALNT1, ZBTB20, PKHD1L1, NUDCD1, METTL16, POU5F1B, ZFAT, VPS13D, TG, GPR107, CACUL1, MBTPS1, NFIA, GPAT4, ALOX12, MPRIP, NEK7, DENND4A, DAAM1, COL23A1, CUL1, KMT2C, AK2, ANGPT1, FIG4, LIPC, BRCA2, KIRREL1, MSRB3, PBX3, CABLES1, YY1, PSIP1, DUSP16, TMEM17, PDE4B, KCNA3, MPP7, RAP1B, CDYL, CCDC24, OR2K2, DUSP10, SPEF2, ZFPM2, R3HDM2, GPR160, PTBP2, CDK17, FAM110B, FUT8, LRRN1, KDM3B, GUCA2A, TNFAIP3, RRAGC, GON4L, EXOC4, RBM25, SERPINE3, NLK, MYO5A, SMG6, DCLRE1A, LVRN, EZH2, AUTS2, SYNRG, KLC1, PAFAH2, KLF7, BCAS1, OPTN, EPAS1, RILPL1, RAB30, UTRN, HEMGN, SCARB1, CHFR, STT3B, ZNF621, DCUN1D1, PRTG, H6PD, MARCHF5, MAPKAP1, PSAT1, TLR2, ATF7IP, GFOD1

Column: mmc1.xlsx-Sheet1-SYMBOL
Genes (367): PDGFC, CREBBP, MYOM2, TBC1D1, KCNQ5, CAPZA2, TNIP1, DUSP10, FICD, KIRREL1, HIGD1A, GPSM2, STARD13, TOR1A, SP100, KYNU, ATG5, RAB30, USP50, VAPA, FIG4, TG, GPR107, AK2, NCOA2, KLC1, INPP5B, PITX1, LYZL2, TIMP3, PLCB1, MYH7, HEMGN, CSNK1A1, HMOX2, PTCHD3, AUTS2, ZNF33A, SPATA16, TSPAN15, SERTAD2, CRISP1, SMG6, CHD1, LRMDA, PTGDR, LDHC, AGRN, TNFAIP3, CDYL, KIF5B, MAFF, HTR1F, EDRF1, MPP7, PLEKHA5, PAPSS1, NLGN1, PPME1, ANKRD17, RALGAPA1, DARS1, PLBD2, RASA2, METTL16, ERGIC2, ZDHHC21, LVRN, ISG15, LTBR, PSIP1, PUS1, RBM5, KLHL11, B4GALT6, FBXW12, CHSY1, ARHGEF16, AICDA, ARHGAP24, WNK2, ATP11B, NRP2, PKN2, TNS1, MACC1, GALNT1, TCN2, BFSP2, CDCP2, ST8SIA4, PKHD1L1, FGF22, EXOC4, TRIM44, RBM25, TAS2R10, WASL, ZBTB20, RUNX2, MANBA, GUCA2A, CHD9, KDM3B, DHRS9, BRCA2, TLR2, SUGCT, GPR151, UBP1, TCF7L2, SERPINE3, PPP2R5C, KMT2C, NOL4L, RIC8B, SVIL, YWHAZ, PBX3, TMEM17, DYNC2I1, CDKN3, CALML3, FXYD2, GPR160, COLEC12, ACVR2A, FBXW8, NRROS, DENND4A, CTBP2, CACUL1, PDGFD, SIL1, PLPP3, BCAS1, ANTXR2, ESYT2, H6PD, GON4L, AGTR1, CABLES1, SPCS2, RNF149, USP47, KIDINS220, STPG1, KCNA3, TRIM25, WDFY2, SSPN, ZFPM2, YES1, GFOD1, TUBGCP3, MAF, TMEM131, OR2K2, DCUN1D1, IL16, DUSP16, NDRG1, NPFFR1, CCDC24, EDN2, MPRIP, ZFP36L1, TNIP3, CDIP1, AZIN1, ITGB5, JARID2, UVRAG, AKAP13, NEK7, MSRB3, GADD45A, SASH1, EGR3, CUL1, AARSD1, PSMD7, NIPAL2, OTULINL, NCKAP5L, FAF1, TPP1, LRRC17, ZNF778, R3HDM2, PROK2, CHFR, BTD, HOXB3, KLHL23, COL23A1, RAD51B, DCLRE1A, XXYLT1, ESPNL, PSD3, SPEF2, MYL6, FASLG, FAM110B, NHEJ1, METTL24, STX19, F13A1, GPR6, ZNF621, RAPGEF2, FUT8, RBBP6, SPNS3, NAALADL2, PFKP, NR5A2, HIVEP2, CA6, ASAP3, C2orf76, KLF7, YY1, ALOX12, KCNJ6, SCARB1, SMPD1, LIPK, IFT27, CCNY, FAM107B, SNRNP40, LRRN1, ZNF33B, PAFAH2, ADSS2, CDK17, ANGPT2, PRTG, IGDCC4, PRPF39, ARHGEF12, SP3, ANGPT1, MAD1L1, NBAS, SH3BP5L, DAAM1, RILPL1, PRPF8, KLF17, NUDCD1, NRXN3, RPL29, WDFY3, WIF1, WNK1, HFE, CLDN1, ARID1B, NR1D1, SEC24A, SPSB1, CREB3, PRKG1, RAP1B, NSMF, ISL2, POU2F1, ZNF544, CYYR1, NLN, USP6NL, OPTN, ZFHX3, PARD3, SMARCB1, FMN1, DMRTA2, DNMT3A, PLEKHM3, CRTC3, MYO5A, G2E3, UBR3, HTR2A, MRPL13, ATF7IP, POMGNT2, FANCC, KCNQ1, BRAF, RBM19, PTPRG, AMZ2, EEF1AKMT1, PAG1, CCDC80, CNGB1, TRIM63, VPS13D, ENTHD1, PTPN12, C1GALT1, MARCHF5, FIBCD1, ELMO1, CLIP2, STK38L, PKD1L1, PDE4B, RAB11FIP1, CWC27, ZBTB18, RRAGC, GPAT4, SYNRG, MBTPS1, CELF2, RBBP8, STT3B, SYPL1, NLK, KLHDC4, PIK3C2A, DNAJC5, ZFAT, ILKAP, RNF217, MGAT5, CEP162, POU5F1B, BCL9, ARMC8, SLC9A9, ARL6, ERBIN, MTRF1L, PTBP2, ROCK2, EPAS1, UTRN, CLEC2L, ADD1, LATS2, AGTPBP1, NFIA, TNFRSF1B, ACSS2, SHCBP1, EZH2, AGTRAP, MAPKAP1, ZMAT3, PRMT8, ANKRD55, IPO8, PDE3A, PDZRN4, LIPC, PSAT1, GRHPR, ARAP2, PDE4D, PCGF3, RHOU
